Paper: PMC12365101
Gene lists read by software from the paper's tables and supplementary files (Rummagene). Names were converted to human gene symbols, whatever the organism studied; row order is not kept.

Column: 41746_2025_1816_MOESM1_ESM.pdf-0-ABL1
Genes (25): BIRC3, CARD11, AKT1, BTK, CARMIL2, CBFA2T3, CBLB, CCND2, ANKRD26, ASXL1, CCND1, CBL, BCL10, ATM, CALR, BCL2, ABL2, CBFB, BCR, B2M, BRAF, BCOR, APLNR, ALK, BCL6

Column: 41746_2025_1816_MOESM1_ESM.pdf-0-CD28
Genes (26): CSF1R, EBF1, CXCR4, CEBPA, CIITA, DEK, CDKN2A, EP300, CSNK1A1, DDX41, CDKN2C, CD83, CREBBP, DDX3X, CDKN2B, CKS1B, CRLF2, CUX1, CSF3R, CD79A, CTLA4, EGR1, DNMT3A, CEP72, CD58, CD79B

Column: 41746_2025_1816_MOESM1_ESM.pdf-0-ETV6
Genes (23): GNA13, GLIS2, FBXW7, IDH2, FGFR3, FLT3, GATA2, FGFR1, IDH1, FAS, GATA1, FIP1L1, FOXO1, ICOS, GNAS, HNRNPK, FYN, ID3, GNB1, HAVCR2, EZH2, HRAS, GATA3

Column: 41746_2025_1816_MOESM1_ESM.pdf-0-IGHM
Genes (26): ITK, MEF2B, JAK2, LYN, LAG3, KRAS, KDM6A, KLHL6, IL7R, KIT, JAK3, JAK1, MALT1, MAPK1, IKZF2, IRF8, MEF2D, MAP2K1, IL2RB, LCK, ITCH, IKZF3, IKZF1, KMT2A, KLF2, IRF4

Column: 41746_2025_1816_MOESM1_ESM.pdf-0-MYD88
Genes (26): MYH11, PLCB1, NT5C2, P2RY8, PIGA, PDGFRA, PAX5, PIK3CD, NOTCH1, PDGFRB, PHF6, NF1, NR3C1, PDCD1LG2, NFKB2, PIM1, PDCD1, PIK3CA, NUP214, NOTCH2, NPM1, NUDT15, NRAS, PLCG1, NFKBIE, NSD2

Column: 41746_2025_1816_MOESM1_ESM.pdf-0-POT1
Genes (26): SETBP1, RPS15, SGK1, RB1, PRDM1, STAG2, SOCS1, RUNX1, PTPN11, SH2B3, SPOCD1, PTEN, RRAGC, SMARCB1, PPM1D, STAT1, SET, SRSF2, RARA, SETD2, SMC1A, S1PR2, RAD21, RHOA, SMC3, SF3B1

Column: 41746_2025_1816_MOESM1_ESM.pdf-0-STIL
Genes (22): TRAF2, TBL1XR1, ZNF384, CDC50A, UBA1, VAV1, TYK2, TERT, TAL1, TCF3, WT1, TP53, TPMT, TNFAIP3, STX11, ZRSR2, SYK, TET2, U2AF1, TNFRSF1B, TNFRSF14, XPO1
